Paper: PMC5078589
Source: Rummagene, which extracts columns of genes from supplementary tables. Genes are given as human symbols even where the study used another organism, and not in the table's order.

Column: main.nxml--Notable_genes
Caption: catalog (https://www.ebi.ac.uk/gwas/assessed at 07/25/2016; Welter et al., 2014) for all notable genes whereas pathways (**Table 4**)  Validation of the notable genes from the discovery GWAS in the independent exome sequencing study for the outcome 28 day mortality among patients with treated sepsis. Note that for 5 of the 21 notable genes no SKAT-O p-values could be calculated due to sparse dataRPE65DEPDC1HRH1ITGA9ITGA9-AS1LPPLINC00887GAKVPS13AETNK1SOX5GPR12USP12KLHL1CRISPLD2HS3ST3B1
Genes (14): CRISPLD2, DEPDC1, ETNK1, GAK, GPR12, HRH1, HS3ST3B1, ITGA9, KLHL1, LPP, RPE65, SOX5, USP12, VPS13A

Column: mmc1.docx-6-notable_genesb
Caption: Supplementary material
Genes (13): ADGRL2, ASB15, CCSER1, CSGALNACT1, EPHB1, FER, LYPD1, NCKAP5, PACRG, PLCE1, SEMA3A, SPATS2L, URB1
